Paper: PMC4409283
Source: Rummagene, which extracts columns of genes from supplementary tables. Genes are given as human symbols even where the study used another organism, and not in the table's order.

Column: supp_D056317_jlr.D056317-8.xlsx-log_values-Unnamed_0; supp_D056317_jlr.D056317-8.xlsx-Sheet1-Unnamed_0; supp_D056317_jlr.D056317-8.xlsx-Sheet1-Unnamed_7; supp_D056317_jlr.D056317-8.xlsx-Sheet1-Unnamed_11; supp_D056317_jlr.D056317-8.xlsx-Sheet1-Unnamed_16
Caption: Supplemental Data
Genes (40): MYBBP1A, LMNA, SMARCA5, BAZ1B, NSUN2, SMARCE1, EEF1A1, WDR5, HNRNPAB, CEBPA, RUVBL2, HNRNPA2B1, RUVBL1, SMARCC2, PPARG, ACTL6A, CTNND1, NFKB1, CEBPB, CAND1, FLNA, GSK3B, BCLAF1, FABP4, UBAP2L, FOXK1, RUNX2, ELAVL1, APEX1, TRIM28, CSTF3, RCOR1, NONO, NEDD4, RAD50, AKAP8, CREB1, SRSF1, CEBPZ, CTBP1
